Paper: PMC12815487
Gene lists read by software from the paper's tables and supplementary files (Rummagene). Names were converted to human gene symbols, whatever the organism studied; row order is not kept.

Column: JIMD-49-0-s002.pdf-0-AAAS
Genes (58): AHI1, ABHD16A, ACADM, AKAP9, ABHD12, AARS1, ALDOA, ADCY5, ACBD5, ALDH5A1, ALG3, ABCD1, ADCY6, ACAD9, ADAMTS15, ALDH18A1, ADGRG6, ALDH3A2, ABCA1, ACOX1, ADPRS, AGXT, AHNAK2, ALS2, AHCY, ALK, ACADS, ACADVL, AGTPBP1, ADAMTS10, AGRN, AIMP1, ACTG2, ABCC9, ADSS1, ACTA1, ACTC1, AGPAT2, ALG2, AIFM1, ALG13, AGK, AGL, AFG3L2, ACVR1, ACO2, ACTN2, ADGRG1, ACTA2, ACADL, ACTB, ABHD5, ADAR, ALPK3, AIRE, ABCB7, AARS2, ALG14

Column: JIMD-49-0-s002.pdf-0-AMACR
Genes (58): ATP5F1E, ANXA11, ARG1, ATG5, ANK2, ANTXR2, ASCC1, AP4B1, ATP13A2, ANKRD2, ARMC9, ATG7, ATN1, ASAH1, AMPD1, ATP1A2, AP4S1, AP1S2, ASPH, ANO10, AR, ARSA, ARL13B, ARL6IP1, ATAD1, ATP1A3, ATL1, AP5Z1, ATCAY, ARHGEF10, ASXL1, ATP1A1, AP4E1, ATP2B4, APTX, ARL6, AMPD2, ATP2A1, ARPP21, ATP5F1B, ANKRD1, ATL3, AOPEP, ASCC3, APOA1, ANG, ARFGEF3, AMFR, ATM, ARX, ATP2B3, ANO3, ATP5F1A, ATAD3A, AP4M1, ARSI, ANO5, AP1S1

Column: JIMD-49-0-s002.pdf-0-ATP5MC3
Genes (58): CACNA1B, C19orf12, B3GNT2, CALR3, POPDC1, CACNA1G, ATP8A2, CFAP276, C1QBP, BEAN1, ATP6V0A1, ATXN2, BRAT1, BBS5, BBS9, BBS4, ATXN7, ATRN, ATXN1, BAG3, CACNB4, BBS12, B3GALNT2, BCKDHB, CACNB1, ATXN10, CACNA1S, B4GALNT1, ATP7A, ATXN3, BBS2, BET1, ATP7B, ATP6V1A, CA8, BCAP31, B3GALT6, BSCL2, B4GAT1, ATRX, BCAS3, CACNA2D2, BCS1L, CACNA1A, BBS7, C9orf72, BIRC2, CACNB2, ATPAF2, BBS1, BICD2, CACNA1H, CADM3, CAD, CACNA1E, BIN1, BBS10, AUH

Column: JIMD-49-0-s002.pdf-0-CAMK4
Genes (58): CNTN1, CHP1, CLCN2, CLN3, CLTCL1, CHAT, CHRNE, CHMP3, CHMP2B, CAMLG, CHMP1A, CLMP, CLN5, CHKB, CLCN1, CCDC82, CASK, CIDEC, CNBP, CASQ2, CCDC88C, CLN6, CHD8, CHMP1B, CHCHD10, COA3, CNTNAP1, CHRM3, CD59, CHD7, CAPN3, CIZ1, CASQ1, CDKN1C, CCNF, CHRNB1, CFL2, CAV3, CHRND, CAVIN1, CASR, CBY1, CLPP, CCDC28B, CHN1, CHRNG, CAMTA1, CHRNA1, CHST14, CAV1, CCDC78, CEP290, CEP41, CLP1, CAPN1, CC2D2A, CCT5, CAVIN4

Column: JIMD-49-0-s002.pdf-0-COA7
Genes (58): CSF1R, COQ6, CYP7B1, COG8, COX6B1, COL15A1, COQ2, DAG1, DARS1, COL25A1, COX10, CSRP3, COL13A1, CSTB, COL6A3, CYP2U1, COL4A1, COL6A2, COQ4, COQ8A, COX8A, COQ7, DARS2, COX20, CPLANE1, COASY, CYLD, CTNS, COL6A1, COX6A2, CPOX, COX6A1, COA8, CPT2, DAB1, DCAF17, COL4A2, COL12A1, CP, CYC1, CRYAB, CRAT, COX14, CWF19L1, CYP27A1, COLQ, COQ9, DAO, COQ5, CTBP1, DCAF8, CRLF1, CTDP1, CRPPA, CPT1C, CTNNA3, DCTN1, COX15

Column: JIMD-49-0-s002.pdf-0-DCX
Genes (58): ECE1, DHTKD1, DRP2, DSTYK, DHX9, DST, DUX4, DMPK, DPM1, DPM2, DNAJB4, DOCK3, ECHS1, DHDDS, DES, EGR2, DGUOK, DNAJC19, DYNC1H1, DPM3, DDC, DNAJC3, EDN3, DOLK, DOK7, EEF2, DNA2, DSG2, EBF3, DNAJC5, DHH, DECR1, DEGS1, DHCR24, DTNA, DNAJC12, DNMT1, DNMT3B, DDHD1, DNAJC7, DYSF, DNAJA3, DNAJB6, EARS2, DHX16, DGAT2, DSP, DNM2, DNAJB2, DRD2, EBP, EDNRB, DPAGT1, DDHD2, DLAT, ECEL1, DMD, DSC2

Column: JIMD-49-0-s002.pdf-0-EIF2AK2
Genes (58): ETFB, ERGIC1, ERCC6, EMD, ELN, EIF4A2, ERBB3, FBXL4, EIF2B5, EIF2B4, FA2H, FAM20C, EXOSC3, EXOSC8, EIF2S3, FGFR2, FGD1, EPM2A, ERLIN1, ELOVL1, FAH, FBN2, FASTKD2, FBLN5, EWSR1, EPG5, FGF14, FAM111B, ELOVL5, FGD4, FGFR3, ERLIN2, ENO3, ERCC8, FDX2, EIF2B1, ETFDH, EIF2B2, FBXO38, HYCC1, ELP1, ERCC5, EXOSC5, FARS2, ENTPD1, FDXR, EYA4, ERBB4, FAR1, FBXO28, EMILIN1, FAT2, ELOVL4, EIF2B3, ERCC4, FBXO7, EXOSC9, ETFA

Column: JIMD-49-0-s002.pdf-1-FHL1
Genes (58): GARS1, FOLR1, FXR1, FKTN, GDNF, GBA1, GATAD1, GFAP, GAMT, FRMD5, GGPS1, FXN, GJA1, FLVCR1, GJB1, FLAD1, GALC, GLB1, GAD1, GDAP2, FLNC, GBA2, GAN, FKBP14, GBF1, GJA5, GALT, FLNA, GDAP1, GBE1, FLNB, FILIP1, GLDN, GJC2, GIPC1, GAA, GK, GFPT1, FITM2, FIG4, FUCA1, GJB3, FUS, FOXL2, FTL, GCH1, FKRP, GLA, GCDH, GEMIN5, FLVCR2, FKBP10, FOXRED1, GAB1, FICD, GFER, FMR1, FOXG1

Column: JIMD-49-0-s002.pdf-1-GLE1
Genes (58): HSPD1, HPDL, HSPG2, HNRNPA2B1, GLRB, GSX2, HPCA, HARS1, GLT8D1, HACD1, GRID2, HSPB3, GNAO1, HEXB, GNB4, HIBCH, GPT2, HSPB8, HK1, GPC3, HRAS, HMBS, GLRA1, GM2A, GSN, GNAL, GYS1, GMPPB, HEXA, GRN, GLRX5, HADH, HSPB1, GTPBP2, HOXD10, HINT1, GPAA1, GPD1L, GRIN1, HARS2, HNRNPA1, GOLGA2, GNE, GYG1, IARS2, HS2ST1, HMGCR, GNB1, HPRT1, HADHB, HADHA, HOXA1, GOSR2, HTRA2, GRM1, HNRNPDL, HCN4, HACE1

Column: JIMD-49-0-s002.pdf-1-GSS
Genes (58): KIDINS220, IFIH1, INSR, ITPR3, JPH3, KCNA5, KCNQ2, KDM5C, KCNJ6, KCNE1, KCNJ18, IGHMBP2, JPH1, KCNJ2, ISLR2, IFRD1, IGFN1, KCNA2, ILK, JAG1, JSRP1, KBTBD13, JPH2, ITGA7, KCNJ11, INF2, KCNC3, JUP, KCNJ5, KCND3, KAT6B, IRF2BPL, IQGAP3, IDS, IMPDH2, IBA57, KCNE2, ITPR1, KCNA1, ISCA2, KCTD17, KCNH2, KCNE3, KCNQ1, KCNMA1, KCNK3, KARS1, ISCA1, ISCU, ITM2B, KCNQ3, IRF6, KCNJ10, KCNN2, INPP5E, INPP5K, BLTP1, JAG2

Column: JIMD-49-0-s002.pdf-1-KIF1A
Genes (58): KLC2, LIFR, KIF5A, LGALSL, LONP1, MADD, MAN2B1, LMOD3, L1CAM, LETM1, LMOD1, L2HGDH, MAMDC2, KLHL41, LAMA2, LRSAM1, KLHL7, KMT2B, MAG, MAFB, KLHL9, LIMS2, LMNB2, LRIF1, LMX1B, LRP4, LMNA, LIG3, KLHL13, LYST, LDB3, KIF1C, LAMA4, MAGEL2, KIF26B, LAMA1, KIF5C, KY, KIF7, LITAF, KIF21A, LMNB1, LAMB2, KIF1B, LGI4, LPIN1, LARS2, LAS1L, LAMA5, LYRM7, LARGE1, KLHL40, LDHA, LAMP2, KLC4, LRP12, KPNA3, MACF1

Column: JIMD-49-0-s002.pdf-1-MAP3K20
Genes (58): MB, MARS2, MVK, MECR, MLIP, MAPK8IP3, MMADHC, MPV17, MGME1, MRPL3, MBNL2, MFN2, MPDU1, MYBPC3, MUSK, MKS1, MCM3AP, MORC2, MTFMT, MTCL1, MTRFR, MYH11, MED11, MCOLN1, MTMR14, MSC, MFF, MRPL44, MEGF10, MTAP, MTMR2, MRE11, MED25, MARS1, MET, MICU1, MOGS, MPZ, MIB1, MED12, MYF6, SAXO6, MYBPC1, MAPT, MKKS, MED27, MMACHC, MRPS25, MAT1A, MSTN, MATR3, MTTP, MTPAP, MYH1, MTO1, MSTO1, MME, MTM1

Column: JIMD-49-0-s002.pdf-1-MYH14
Genes (58): NKX2-1, NDUFV2, NGF, MYH6, NDRG1, MYPN, NDUFB11, NDUFAF5, NEMF, NEFL, NKX6-2, NEB, MYH2, NDUFB9, NARS1, MYH8, MYOD1, NDUFS3, NHLRC1, MYOZ1, MYLK, NALCN, NDUFAF3, NDUFAF2, NDUFA11, MYH7, MYMX, NADK2, NDUFAF4, NAGLU, NIPA1, MYO9A, NEK1, NAGA, MYL9, MYH3, NDUFV1, MYL11, MYOZ2, MYL3, NDUFS2, NGLY1, MYLK2, MYOT, NDUFS1, MYL1, NFATC2, NDUFB3, NEXN, NDUFS6, MYL2, NDUFAF1, NFU1, MYMK, MYO18B, NEFH, NEK9, NDUFS4

Column: JIMD-49-0-s002.pdf-1-NMNAT2
Genes (58): NUP155, NPTX1, NRAP, NPPA, PABPN1, OBSCN, OPA3, NUDT2, NOVA2, PDE2A, PET100, PEX10, NUS1, NR4A2, NRTN, PCCB, PDCL3, PDE10A, PDHA1, PALMD, NPC2, OPA1, PAXBP1, PDSS1, PDYN, NUBPL, NUP88, PCK2, PAX6, PDK3, NTRK1, PEX1, PARK7, PDSS2, PANK2, PCCA, OPTN, ORAI1, PCDH12, NPHP1, OFD1, NT5C2, NOP56, NRG3, NOTCH1, PDGFRB, PDGFB, PAX7, PDXK, NRG1, OPHN1, NOL3, PCYT2, P4HA1, NUP54, NPC1, NOTCH2NLC, PDHX

Column: JIMD-49-0-s002.pdf-2-PEX11B
Genes (58): PLOD2, POLG2, PHKA1, PEX3, PKP2, PLP1, PLEC, PGK1, PNPLA6, PMP22, PMPCA, PEX7, PLOD1, PEX14, PNKP, POGLUT1, PEX12, PNKD, PHKB, PGAM2, PNPT1, PEX26, PIEZO2, PIK3R5, PIGS, PGM1, PINK1, PEX5, POLR3B, PNPLA8, PI4KA, PEX2, PMPCB, POLG, PHOX2A, PIP5K1C, PNPLA2, PMM2, PEX6, POLD1, PFN1, PLEKHG5, PLN, PHYH, PGAP1, PIK3R1, PEX16, PFKM, PODXL, POLR3A, PITRM1, PLD3, PIK3R4, PEX19, PLA2G6, PEX13, PMP2, PLIN1

Column: JIMD-49-0-s002.pdf-2-POMGNT1
Genes (58): QDPR, RIPK4, POPDC3, POMGNT2, PRDM12, PUM1, POMK, POR, PPOX, REEP2, PYGM, PRKCG, REEP1, PPP3CA, PRPS1, PYROXD1, RFC1, RBCK1, PRX, RET, PRKAG2, PPP2R2B, PRNP, RBM10, PRKRA, PRUNE1, PRRT2, RBM7, RETREG1, PREPL, PRDM16, POU4F1, PRG4, RHOBTB2, RAB3GAP2, PRDX3, RAB7A, RARS2, POMT1, PTS, RINT1, PPARG, PRKN, PSEN2, PSMB8, PRPH, PRICKLE1, RAPSN, POMT2, RFXANK, PTRH2, RELN, RAD21, PSMC3, RAF1, PUS1, PSEN1, RBM20

Column: JIMD-49-0-s002.pdf-2-RMND1
Genes (57): SCYL1, RYR2, ROBO3, SCN11A, SCN8A, RNASEH2C, SEC31A, RNASEH1, SBDS, RYR3, SDHD, SDHA, SAMHD1, SBF1, RYR1, SAR1B, RNASEH2B, SCO2, SCARF2, RXYLT1, SELENOI, SBF2, SARS1, RNF216, SENP7, SAMD9L, SCN5A, SCN1A, SECISBP2, RTN2, SCN3B, RNF220, SALL4, SELENON, RUBCN, RNASEH2A, RPGRIP1L, SDR39U1, RNF170, SCYL2, SEMA3C, SEMA3D, SARS2, SCN2A, SCN10A, SCN4B, SCN4A, RORA, SAMD9, SDHAF1, SCO1, RPH3A, RNF13, RRM2B, SACS, RS1, SCN9A

Column: JIMD-49-0-s002.pdf-2-SEPSECS
Genes (58): SLC44A1, SLC2A1, SLC25A26, SKI, SLC16A1, SGCG, SLC12A6, SEPTIN9, SLC6A5, SLC17A5, SLC52A3, SLC25A3, SGO1, SGCE, SLC5A7, SERAC1, SGCD, SLC30A10, SLC20A2, SLK, SLC25A20, SHMT2, SLC9A1, SLC25A42, SLC35A3, SLC19A3, SLC33A1, SH3TC2, SIGMAR1, SLC1A3, SLC39A14, SLC6A9, SETX, SLC30A9, SH3BP4, SGCZ, SGCA, SGPL1, SLC9A6, SLC25A46, SLC52A1, SLC18A3, NHERF1, SLC18A2, SLC1A4, SLC52A2, SLC29A3, SLC5A6, SLC6A3, SGCB, SIL1, SHQ1, SLC25A4, SLC16A2, SLC25A15, SLC22A5, SLC25A1, SLC4A10

Column: JIMD-49-0-s002.pdf-2-SMAD3
Genes (57): SPTBN2, SPTAN1, SNAP25, SPR, SRD5A3, STAC3, SPTLC2, SNTA1, SQSTM1, SMN1, SNAP29, SPG21, STIM2, SVBP, SMAD4, SS18L1, SMPD4, SOD1, SYT2, SUFU, SYT14, SYN2, SVIL, SPG7, SYNPO2, AFG2B, SMCHD1, SNAPC4, STXBP1, SPTLC1, SUCLG1, SPEG, SMPX, TACO1, SUOX, SPTBN4, SPAST, SUCLA2, SMYD1, SYNM, SPART, SRPK3, SOX10, SNX14, STUB1, SYNE2, SPTSSA, SYNJ1, SPG11, SSPN, SYNGAP1, SRF, SYNE1, SYT1, SORD, STIM1, SURF1

Column: JIMD-49-0-s002.pdf-2-TAF1
Genes (58): TAMM41, TBX5, TECPR2, TGFB1, TNNC1, TDP1, TMEM67, TCTN3, TFAM, TIMM22, TLN2, TINF2, TGM6, THAP1, TK2, TNNI2, TCF21, TBCD, TBP, TIMM8A, TBK1, TDP2, TGFBR2, TMEM70, TNNC2, TMEM43, TMEM151A, TMEM231, TBC1D24, TMEM106B, TAFAZZIN, TIA1, TBC1D23, TMEM126B, TNNI1, TANGO2, TLN1, TARDBP, TGFB2, TMEM237, TCAP, TGFBR1, TMEM65, TMEM63C, TBX22, TMEM240, TFG, TMEM138, TMEM216, THG1L, TH, TBCE, TMPO, TAF15, TGFB3, TCTN2, TIMM50, TCTN1

Column: JIMD-49-0-s002.pdf-2-TNNI3
Genes (58): TSEN34, TREX1, TWNK, TRPC3, TRAPPC6B, TTC8, TTC19, TTI1, TPR, TYMP, TPM1, TRIM54, TOR1AIP1, TRDN, TPM3, TRPA1, TSEN54, TSPOAP1, TPI1, TWIST1, TNXB, TNNT3, TOP3A, TRIP4, TNPO3, TUBB4A, UBA5, TRIM32, UBA1, TSEN2, TUBB3, UBQLN4, TRAPPC2L, TRAPPC11, TSFM, TPK1, TTR, TWIST2, TTBK2, TOR1A, TRDMT1, TRPV4, TPP1, TRPV1, TRIM2, TTN, UBAP1, UBQLN2, TUBA4A, TNPO2, TUBB2A, TTPA, TNNT2, TNNT1, TPM2, TRIM63, TUBA1A, TUBB2B
